Source: Rummagene, which extracts columns of genes from supplementary tables. Genes are given as human symbols even where the study used another organism, and not in the table's order.

Genes (6): GLI1, PTHLH, IGF2, BMP6, MAPK14, WNT5A
Column: 13018_2023_Article_3998.pdf-3-Gene_id; 13018_2023_Article_3998.pdf-3-Gene_name

Genes (135): BMP8A, PDPN, BMP6, KRT19, SLC5A3, RERG, CEMIP, SPON1, FNDC1, PCDHGA6, WNT5A, MIS12, PITPNC1, ZNF791, PPARGC1A, AKIRIN1, TK1, PTHLH, ABCA13, RASAL2, RGS4, CMTM4, EGR1, GLI1, IL11, KCNS3, SAPCD2, ENPP1, CLDN1, RORA, PRDM1, PCSK1, NGFR, PLXNC1, SZRD1, CSF3, FAM107B, KRT18, FOS, GNAL, C2CD4B, KRT14, BBX, GAS2L3, KRT8, STMN2, CORIN, MGAT5, C2CD3, ATF4, NR4A3, ZNHIT6, PRR11, SNAP25, S100A2, UBE2C, TFPI2, BMP8B, EFNB1, PCDHGC4, PCDHGA12, ETV1, RGS2, NREP, LAMA1, SLC16A6, ABHD17C, SLC19A2, HAS1, IGF2, PLLP, TMT1A, SPRR2E, PCDHGA4, ACKR3, COL9A2, IL23A, PLXNA4, NR4A2, GK, PTPRU, NCR3LG1, FBN2, PLK1, TIMP2, ABCA1, SC5D, SAR1A, EDNRB, COPS7A, HMGN2, ITPRIP, GPR183, CDC20, PDE4D, NUDT16L1, MSRB3, MKI67, HS3ST3B1, BDNF, ALG11, PCDHGA7, CDCA5, SFN, CFB, CHMP1B, PCDHGB3, CHMP1A, GCOM1, MMP10, EMC10, BCL2L2, TXNIP, COL24A1, CABLES1, RANBP3L, NR4A1, KRT5, CYB5D1, PDGFD, MAPK14, SGIP1, DLGAP5, AP5M1, MEDAG, KIF20A, NUDT16, EPCAM, FAT2, RAPH1, CD302, ACSL4, MAL2, MYBL2, TGM2
Column: 13018_2023_3998_MOESM1_ESM.xlsx-Sheet1-gene_id
Caption: the thresholds of |FC| value > 2 and p < 0.05, 62 upregulated and **1**  Additional file 1. Table S1 The expression of 173DEGs in BMSCs treated with ICA

Genes (137): TIMP2, PCDHGA4, MAL2, SAR1A, SPRR2E, EFNB1, TFPI2, ABCA1, ZNHIT6, NCR3LG1, COL9A2, COPS7A, CORIN, CYB5D1, STMN2, CLDN1, BBX, ACKR3, HS3ST3B1, MT-ND4L, MAPK14, PDGFD, ALG11, CDCA5, BCL2L2, TGM2, PLLP, BMP6, KRT5, SLC16A6, GNAL, EGR1, BMP8A, CABLES1, GK, GAS2L3, FAT2, SAPCD2, SLC5A3, IL23A, NR4A3, RASAL2, ITPRIP, DLGAP5, CHMP1B, SNAP25, ACSL4, ATF4, CD302, RGS4, PLXNC1, BMP8B, C2CD4B, PTPRU, PCDHGA6, EDNRB, FBN2, RERG, C2CD3, CMTM4, PRDM1, RANBP3L, UBE2C, WNT5A, SZRD1, PLXNA4, PRR11, PITPNC1, CDC20, MMP10, KRT8, GPR183, S100A2, PLK1, ABHD17C, TK1, MIS12, PCDHGA7, PPARGC1A, NUDT16, RAPH1, PDPN, HMGN2, KRT19, NR4A1, EMC10, PCDHGC4, MYBL2, FOS, KRT14, PCDHGA12, AKIRIN1, BDNF, SFN, FAM107B, IGF2, PCDHGB3, COL24A1, CSF3, FNDC1, SPON1, RGS2, GCOM1, TXNIP, PCSK1, CFB, MSRB3, PTHLH, KIF20A, NREP, CHMP1A, NUDT16L1, IL11, LAMA1, ETV1, ABCA13, NR4A2, SC5D, EPCAM, NGFR, MEDAG, AP5M1, KRT18, KCNS3, HAS1, CEMIP, TMT1A, ZNF791, MGAT5, RORA, ENPP1, SLC19A2, MKI67, GLI1, PDE4D, MYO18A, SGIP1
Column: 13018_2023_3998_MOESM1_ESM.xlsx-Sheet1-gene_name
Caption: the thresholds of |FC| value > 2 and p < 0.05, 62 upregulated and **1**  Additional file 1. Table S1 The expression of 173DEGs in BMSCs treated with ICA

Paper: PMC10349431
